Paper: PMC12406534 (part 3 of 3)
Gene lists read by software from the paper's tables and supplementary files (Rummagene). Names were converted to human gene symbols, whatever the organism studied; row order is not kept.

Column: 12969_2025_1140_MOESM7_ESM.xlsx-Table_S13-Unnamed_2
Genes (1644): A1BG, A2M, A2ML1, A4GALT, A4GNT, AASDHPPT, ABHD10, ABLIM3, ACAA1, ACADM, ACADSB, ACADVL, ACAN, ACAP2, ACAT1, ACAT2, ACBD7, ACE, ACOT13, ACP1, ACP5, ACP6, ACVRL1, ACY1, ACYP2, ADA2, ADAM22, ADAM23, ADAMTS13, ADAMTS5, ADAMTSL1, ADAMTSL2, ADGRE2, ADGRF5, ADGRG1, ADH1A, ADH1C, ADH4, ADH5, ADH6, ADH7, ADI1, ADIPOQ, ADK, ADM2, ADPRS, ADSS1, AFM, AGFG1, AGRN, AGRP, AGT, AHSG, AIF1L, AK1, AKR1A1, AKR1B1, AKR1C3, AKR1C4, AKR1D1, AKR7A2, AKR7A3, ALAD, ALCAM, ALDH1A1, ALDH2, ALDH3A1, ALDH6A1, ALDOB, ALDOC, ALKBH3, ALOX15B, ALPG, AMBP, AMIGO2, AMY1A, AMY2A, AMY2B, ANG, ANGPT1, ANGPT2, ANGPTL1, ANGPTL3, ANKRD27, ANTXR1, ANTXR2, ANXA1, ANXA11, ANXA2, ANXA4, ANXA5, ANXA7, AOC1, AOC2, AP1G2, AP2A2, AP4M1, APCS, APLP2, APMAP, APOA1, APOA4, APOA5, APOB, APOBEC3G, APOC1, APOC3, APOE, APOF, APOH, APOL1, APOL3, APP, APRT, ARB2A, ARF4, ARFIP1, ARG1, ARHGAP25, ARHGAP45, ARHGEF25, ARL3, ARL4D, ARPC1B, ARRB1, ARSA, ARSB, ARSK, ART3, ART4, AS3MT, ASAH2, ASF1A, ASGR1, ASIP, ASL, ASPH, ASPN, ASRGL1, ATF6, ATOX1, ATP1B2, ATRN, ATXN3, AZGP1, B3GALT6, B3GAT3, B3GLCT, B3GNT2, B3GNT8, B4GALT1, B4GALT2, B4GALT6, B4GALT7, BCAM, BCAN, BCAT2, BCHE, BCL10, BDH2, BDNF, BID, BIN1, BLVRB, BMP1, BMP7, BMPER, BOC, BOLA1, BOLA3, BPGM, BPHL, BPI, BPIFA2, BPIFB1, BPNT1, BPNT2, BRSK2, BST1, BTC, BTD, BTN3A3, BTNL8, C1QC, C1QL1, C1QTNF3, C1QTNF5, C1QTNF9, C1R, C1RL, C1S, C1orf198, C1orf56, C3, C4BPA, C5, C6, C7, C8G, C9, CA1, CA10, CA11, CA12, CA13, CA3, CA6, CA8, CACNA2D3, CACYBP, CADM1, CALB2, CALCB, CALCOCO2, CAMK2D, CAMP, CAPG, CAPN2, CASP3, CASS4, CAT, CBL, CBLN1, CBLN4, CBR1, CBR3, CCDC126, CCDC134, CCDC50, CCDC80, CCL11, CCL17, CCL19, CCL21, CCL22, CCL25, CCL27, CCL28, CCL7, CCL8, CCM2, CCN4, CCN5, CCNH, CCS, CCT5, CD109, CD14, CD160, CD163, CD200, CD200R1, CD209, CD274, CD300A, CD300C, CD33, CD36, CD4, CD46, CD48, CD55, CD58, CD59, CD5L, CD68, CD7, CD72, CD86, CD8A, CDCP1, CDH17, CDH5, CDHR5, CDKN1B, CDNF, CDON, CEACAM8, CEL, CELA2A, CEMIP2, CES1, CETN3, CFD, CFH, CFHR1, CFHR2, CFHR3, CFHR4, CFHR5, CFI, CFL2, CHAD, CHGA, CHGB, CHI3L1, CHI3L2, CHIT1, CHKB, CHL1, CHMP2B, CHRD, CHRDL2, CHST11, CHST12, CHST15, CHST4, CHST9, CILP2, CINP, CKMT1A, CKMT2, CLEC11A, CLEC12A, CLEC1B, CLEC3B, CLEC4C, CLEC4G, CLIC5, CLINT1, CLMP, CLN5, CLPS, CLSTN1, CLSTN2, CMBL, CMPK1, CNDP1, CNN1, CNP, CNPY3, CNRIP1, CNTFR, CNTN1, CNTN2, CNTN4, CNTN5, CNTNAP2, COCH, COL10A1, COL15A1, COL18A1, COL1A1, COL28A1, COL2A1, COL3A1, COL6A1, COL6A2, COL6A3, COL9A1, COLEC10, COLEC11, COLEC12, COLGALT1, COMP, COMT, CP, CPA4, CPB1, CPB2, CPLX1, CPLX2, CPM, CPN2, CPNE1, CPOX, CPQ, CPXM1, CPZ, CR1, CR2, CRABP2, CRADD, CRAT, CREB3L4, CREG1, CRELD1, CRH, CRHBP, CRIPTO, CRISP2, CRISPLD2, CRLF1, CRNN, CRP, CRTAC1, CRTAM, CRYBB1, CRYGD, CRYZ, CSF1R, CSF2RB, CSGALNACT2, CSK, CSRP1, CST1, CST2, CST3, CST4, CST5, CST6, CST7, CTRB1, CTRB2, CTSB, CTSD, CTSE, CTSF, CTSH, CTSS, CTSV, CTSZ, CX3CL1, CXCL1, CXCL10, CXCL11, CXCL12, CXCL16, CXCL5, CXCL6, CXCL8, CXCL9, CYB5A, CYB5D2, CYB5R2, CYRIB, CYTL1, DAPK2, DAPP1, DARS1, DARS2, DBI, DBNL, DCLK1, DCTD, DCTPP1, DCXR, DDOST, DDT, DECR1, DEF6, DEFB1, DEFB104A, DEFB4A, DHX58, DKK1, DKK3, DKKL1, DLK1, DLK2, DLL1, DLL4, DMKN, DNAJA4, DNAJB1, DNAJB11, DNAJB12, DNAJB14, DNAJB4, DNAJB6, DNAJC10, DNAJC17, DNAJC27, DNER, DNPH1, DPEP1, DPEP2, DPP7, DPT, DPY30, DSC2, DSCAM, DSG2, DTD1, DTD2, DTX3L, DTYMK, DUSP28, DUT, EBI3, ECH1, ECHS1, ECI1, ECI2, ECM1, EDAR, EDIL3, EFEMP1, EFNA3, EFNA5, EFNB2, EGF, EGFLAM, EGFR, EGLN1, EHBP1, EIF1AD, EIF2B1, ELMO1, EMILIN3, ENDOU, ENG, ENGASE, ENO2, ENO3, ENPEP, ENPP2, ENPP5, ENPP6, ENPP7, ENTPD1, ENTPD5, ENTPD6, EPB41, EPHA1, EPHA10, EPHA2, EPHA4, EPHA5, EPHB1, EPHB2, EPHB4, EPHB6, EPO, ERAP1, ERAP2, ERBB3, ERLEC1, ERO1B, ESAM, ESD, ESM1, ESS2, ETFA, EVL, F10, F11, F13B, F2, F5, F7, FABP1, FABP2, FABP4, FAH, FAHD1, FAIM, FAM151A, FAM171B, FAM177A1, FAM20A, FAM20B, FAM234B, FAM3B, FAM3D, FAP, FAS, FASN, FBLN1, FBLN5, FBP1, FBP2, FCER2, FCGR2A, FCGR2B, FCGR3A, FCGR3B, FCMR, FCN1, FCN2, FCN3, FCRL1, FCRL3, FCRL4, FCRL6, FCRLB, FER, FETUB, FGF2, FGF23, FGFBP1, FGFBP3, FGFR1, FGFR3, FGG, FGL1, FGL2, FGR, FH, FHIT, FIS1, FJX1, FKBP1B, FKBP4, FKBP7, FLRT2, FLRT3, FLT1, FLT4, FMOD, FN1, FOLH1, FOLR2, FOLR3, FOXJ2, FOXO3, FRZB, FSTL1, FSTL3, FSTL4, FTCD, FTL, FUT3, FUT5, FUT8, G3BP1, GAA, GABARAPL2, GALNT13, GALNT16, GAPDH, GAS1, GAS6, GATM, GBP1, GBP2, GC, GCA, GCKR, GCLM, GDF15, GDI2, GFER, GFRA1, GFRA2, GFRAL, GFUS, GGH, GGPS1, GHR, GIP, GKN2, GLB1, GLCE, GLIPR1, GLIPR2, GLO1, GLRX, GLRX2, GLRX3, GLTPD2, GLUL, GM2A, GMDS, GMPR, GMPR2, GNLY, GNMT, GNPDA1, GNPNAT1, GNPTG, GNRH2, GNS, GOLM1, GOLM2, GP1BA, GP5, GP6, GPC1, GPC5, GPC6, GPCPD1, GPN1, GPNMB, GPT, GPX7, GRAMD1C, GRAP, GREM1, GREM2, GRHPR, GRN, GSN, GSR, GSS, GSTA1, GSTM1, GSTM3, GSTM4, GSTO1, GSTP1, GSTZ1, GUCA2B, GUK1, GUSB, GXYLT1, GZMA, GZMB, GZMK, H1-10, H6PD, HABP4, HADH, HAGH, HAPLN1, HAPLN4, HAVCR1, HAVCR2, HBEGF, HBQ1, HBZ, HDGF, HDHD2, HDHD3, HEBP1, HEXB, HEXIM1, HEXIM2, HGD, HGF, HGFAC, HHIP, HIBCH, HINT1, HK2, HMGCS2, HMOX1, HNRNPAB, HOMER2, HP, HPCAL1, HPGDS, HPSE, HRG, HS3ST3B1, HS6ST1, HS6ST3, HSD17B14, HSF1, HSP90B1, HSPA13, HSPB1, HSPG2, HTATIP2, HTN3, HTRA1, HYAL1, IBSP, ICAM1, ICAM4, ICAM5, ICOSLG, IDH1, IDI1, IDI2, IDO1, IDUA, IFI16, IFIT3, IFNAR1, IFNGR1, IFNL3, IFNLR1, IGDCC4, IGF1R, IGF2R, IGFALS, IGFBP1, IGFBP2, IGFBP3, IGFBP4, IGFBP5, IGFBP6, IGFBP7, IGFLR1, IGLL1, IGLON5, IGSF3, IGSF8, IHH, IL10RB, IL11RA, IL12B, IL12RB1, IL15RA, IL16, IL17B, IL17RA, IL17RD, IL18R1, IL18RAP, IL1R1, IL1R2, IL1RAP, IL1RN, IL20RA, IL22, IL22RA2, IL27RA, IL2RA, IL2RB, IL33R, IL36R, IL5RA, IL6R, IL6ST, IL7R, IL9, INHBA, INHBB, INHBC, INPP5B, INSL5, INSR, IRAG1, IRAK4, IRF2, IRF3, ISG15, ISLR2, ISOC1, ITGA2, ITIH1, ITIH2, ITIH3, ITIH4, ITIH5, ITLN1, ITPA, ITPKA, IVD, JAG1, JUND, KCNAB2, KDR, KIAA1549L, KIRREL2, KIT, KL, KLB, KLC1, KLK10, KLK11, KLK12, KLK13, KLK14, KLK3, KLK7, KLK8, KLKB1, KLRB1, KNG1, KPNA2, KPNA6, KREMEN1, KRT1, KRT20, KRT5, KYAT3, KYNU, LACRT, LAG3, LAMC2, LANCL1, LAP3, LARGE1, LAYN, LBP, LCN2, LCP1, LCT, LDHA, LDHB, LDHC, LDLRAP1, LEAP2, LECT2, LEFTY2, LEPR, LGALS2, LGALS3, LGALS3BP, LGALS4, LGALS9, LGALSL, LGMN, LGR4, LGR5, LHB, LIFR, LILRA2, LILRA6, LILRB1, LILRB2, LILRB5, LIMA1, LINGO1, LIPN, LMAN2, LMAN2L, LOXL3, LPO, LRIG1, LRIG3, LRP10, LRP11, LRP12, LRP4, LRP8, LRPAP1, LRRC15, LRRC32, LRRC4B, LRRC4C, LRRTM2, LRRTM4, LSAMP, LTBP4, LTF, LUM, LY75, LY9, LYPD3, LYPLAL1, LYVE1, LYZ, MAGI2, MAN1A2, MAN1C1, MAN2B2, MANBA, MANEA, MANF, MANSC1, MANSC4, MAP1LC3A, MAP2K1, MAP2K3, MAP3K3, MAPK12, MAPK13, MAPK3, MAPK8, MAPK9, MAPKAPK2, MAPRE1, MAPRE2, MARK3, MASP1, MATN2, MATN3, MATN4, MAX, MBL2, MCEE, MCEMP1, MCF2L, MCL1, MDGA1, MDGA2, MDH1, MDK, MESD, MET, METAP1, METTL24, MFAP2, MFAP4, MFGE8, MFNG, MGAT2, MGAT4B, MGAT4C, MGP, MIA, MIF, MINPP1, MLN, MMAB, MMP1, MMP10, MMP13, MMP16, MMP19, MMP2, MMP7, MMP8, MMP9, MPG, MPO, MPPED2, MPST, MRC2, MRE11, MSMP, MSR1, MST1, MTHFD1, MTHFD2, MTHFS, MTHFSD, MTRF1L, MUC16, MUSK, MVD, MX1, MXRA7, MXRA8, MYBPC1, MYOC, MYOM2, MYORG, NAAA, NADK, NAGK, NAGLU, NAGPA, NANS, NAP1L4, NAPG, NAXE, NBL1, NCAM1, NCAM2, NCAN, NCF1, NCR1, NDE1, NDRG3, NDST1, NECTIN2, NECTIN4, NEGR1, NEK7, NELL1, NEO1, NETO1, NFASC, NFKB1, NHEJ1, NID1, NID2, NIT2, NLGN1, NLGN2, NMB, NME2, NME4, NMRAL1, NMRK1, NMT1, NMT2, NNMT, NOG, NOTCH1, NOTCH3, NOTUM, NPDC1, NPL, NPNT, NPPA, NPPB, NPTX1, NPTX2, NPTXR, NPW, NQO1, NQO2, NRBP1, NRCAM, NRP1, NRP2, NRXN3, NSF, NSFL1C, NT5C, NT5C2, NT5C3A, NT5C3B, NT5DC3, NT5E, NT5M, NTF3, NTM, NTN1, NTN4, NTNG1, NTRK2, NTRK3, NUCB1, NUDCD3, NUDT12, NUDT2, NUDT5, NUDT9, OAF, OBP2B, OGN, OLA1, OLFM1, OLFM2, OLFML3, OLR1, OMD, OMG, OPCML, OSMR, OXT, P4HB, PAICS, PAK4, PAM, PARK7, PARP1, PARVA, PATE4, PAWR, PCBD1, PCBD2, PCDH10, PCDH9, PCNP, PCOLCE, PCOLCE2, PCSK1, PCSK2, PCSK7, PCSK9, PCYOX1, PDCD1LG2, PDCD5, PDCD6, PDCD6IP, PDE4A, PDE5A, PDGFD, PDGFRA, PDGFRB, PDGFRL, PDHX, PDIA5, PDK1, PDLIM1, PDLIM4, PDXK, PEAR1, PEBP1, PECR, PELO, PENK, PEX14, PF4, PF4V1, PFKM, PGD, PGLS, PGLYRP1, PGLYRP2, PGLYRP3, PGM1, PGM2, PGP, PHPT1, PI3, PIANP, PIGR, PIK3CG, PIP, PIP4K2A, PKDCC, PKLR, PKP2, PLA2G12B, PLA2G2A, PLA2G7, PLA2R1, PLAAT2, PLAT, PLAU, PLAUR, PLCG1, PLCG2, PLD3, PLEK, PLEKHA1, PLEKHA7, PLG, PLOD2, PLOD3, PLTP, PLXNA1, PLXNA4, PLXNB2, PLXNC1, PLXND1, PMEL, PMM1, PMM2, PMVK, PNKP, PNLIP, PNLIPRP1, PNP, POFUT1, POFUT3, POGLUT1, POGLUT3, POLI, POLM, POMC, POMGNT2, POR, POSTN, PPA1, PPA2, PPCS, PPIC, PPID, PPIE, PPIH, PPIL1, PPP1R14A, PPP1R1A, PPP2R5A, PPT1, PRCP, PRDX1, PRDX6, PREP, PRG3, PRKCA, PRKCB, PRKCSH, PROC, PROK2, PROS1, PRPSAP1, PRPSAP2, PRSS2, PRSS22, PRSS27, PRSS3, PRSS57, PRSS8, PRTN3, PRXL2A, PSAP, PSAPL1, PSAT1, PSG3, PSG4, PSG5, PSG7, PSG9, PSMB1, PSMB4, PSMD9, PSME1, PSME2, PTEN, PTGDS, PTGES2, PTGFRN, PTGR1, PTGR3, PTHLH, PTK7, PTN, PTPN7, PTPN9, PTPRJ, PTPRS, PTPRU, PXDN, PYGL, PYY, PZP, QDPR, QPCT, QPCTL, RAB1A, RAB22A, RAB31, RAB6B, RAD23B, RAD51D, RALB, RAP1GDS1, RARRES1, RARRES2, RBM17, RBP1, RBP4, RBP5, RBP7, RCAN1, RCN1, RECQL, REG1A, REG1B, REG3A, REG3G, REG4, RELT, REN, RET, RETN, REXO2, RFESD, RFK, RGMA, RGMB, RGS18, RHOC, RIDA, RIGI, RIPK2, RMDN1, RNASE1, RNASE2, RNASE3, RNASE6, RNASET2, RNPEP, ROBO1, ROBO2, ROR1, ROR2, RPE, RPIA, RPN1, RPS6KA1, RRM1, RRM2B, RSPO1, RSPO3, RSPO4, RTN4IP1, RTN4R, RTP4, S100A12, S100A14, S100A16, S100A2, S100A4, S100A6, S100A7, S100A9, SAA1, SAA2, SAA4, SAR1A, SARS2, SAT2, SBDS, SCARA5, SCARF1, SCARF2, SCG3, SCGB3A1, SCGN, SCIN, SCUBE1, SCUBE3, SDCBP2, SDF2, SDSL, SECTM1, SELE, SELENOW, SELL, SELP, SELPLG, SEMA3C, SEMA3E, SEMA3G, SEMA4A, SEMA4C, SEMA4D, SEMA5A, SEMA6A, SEMA6B, SEPSECS, SERPINA1, SERPINA10, SERPINA11, SERPINA12, SERPINA3, SERPINA4, SERPINA5, SERPINA9, SERPINB1, SERPINB13, SERPINB4, SERPINB5, SERPINB8, SERPIND1, SERPINE1, SERPINE2, SERPINF1, SERPING1, SERPINH1, SEZ6L, SFRP1, SFRP4, SFTPB, SFTPD, SGK3, SH3BGRL2, SH3BGRL3, SH3BP2, SH3GLB2, SHBG, SHH, SHMT1, SIAE, SIGLEC1, SIGLEC12, SIGLEC14, SIGLEC5, SIGLEC6, SIGLEC7, SIGLEC9, SIRPA, SIRPB1, SIRPG, SLAMF6, SLAMF7, SLIT2, SLITRK1, SLITRK3, SLITRK5, SLITRK6, SLMAP, SLPI, SMAD1, SMAP1, SMOC1, SMOC2, SMPD1, SMPDL3A, SNAP29, SNCA, SNPH, SNUPN, SNX1, SNX8, SOD3, SORCS1, SORD, SPARCL1, SPART, SPATA20, SPHK1, SPHK2, SPINK1, SPINK2, SPINK4, SPINK5, SPINK6, SPINK7, SPINT1, SPINT2, SPINT3, SPOCK2, SPOCK3, SPON2, SPP1, SRA1, SRGN, SRI, SRL, ST13, ST3GAL1, ST3GAL6, ST6GALNAC6, ST8SIA6, STAMBPL1, STARD5, STAT3, STAT6, STC1, STIM1, STX7, STX8, SUB1, SULT1A3, SULT2A1, SUMO3, SVEP1, SWAP70, SYK, SYT11, TAC1, TAFA5, TAGLN, TAGLN2, TALDO1, TAPBPL, TAX1BP3, TBCB, TCEA2, TCL1A, TCN1, TCN2, TEC, TEK, TES, TESC, TF, TFF1, TFF2, TFF3, TFPI2, TFRC, TG, TGFBI, TGFBR3, TGM2, TGM3, TGM4, THBS1, THBS2, THBS3, THBS4, THG1L, THSD1, THYN1, TIE1, TIGIT, TIMD4, TIMP2, TIMP3, TIMP4, TINAGL1, TIRAP, TLE5, TLL1, TLR1, TLR3, TMEFF1, TMEM106A, TMEM106B, TMEM132A, TMEM132B, TMEM132C, TMEM132D, TMEM190, TMEM9, TNC, TNFAIP3, TNFAIP6, TNFAIP8, TNFRSF11B, TNFRSF17, TNFRSF19, TNFRSF1A, TNFRSF1B, TNFRSF21, TNFSF12, TNFSF13B, TNFSF14, TNFSF15, TNFSF8, TNR, TP53I3, TPI1, TPP1, TPSAB1, TPSB2, TPST1, TPST2, TRDMT1, TREM1, TREM2, TREML1, TREML2, TRIM3, TRIO, TSG101, TSTD1, TTL, TWSG1, TXNDC12, TXNDC15, TXNDC5, TXNL4B, TYRO3, UAP1, UBASH3B, UBE2C, UBE2F, UBE2N, UBLCP1, UBXN2B, UCMA, UGDH, UGT1A1, UGT1A6, ULK3, UNC5B, UNC5C, UNC5D, UPP1, UROD, UROS, USP15, USP8, UST, UXS1, VASN, VAT1, VEGFA, VEGFC, VIM, VIT, VNN2, VOPP1, VPS26A, VSIR, VTA1, VTN, VWA1, VWA2, VWC2, VWF, WARS1, WBP2, WFDC1, WFDC2, WFDC5, WFIKKN1, WFIKKN2, WIF1, WWOX, XCL2, XPNPEP1, XRCC4, XXYLT1, YEATS4, YWHAB, ZFAND1, ZG16B, ZYX
